Paper: PMC9247155
Source: Rummagene, which extracts columns of genes from supplementary tables. Genes are given as human symbols even where the study used another organism, and not in the table's order.

Column: Table1.DOCX-0-Gene
Caption: Click here for additional data file
Genes (12): CXCL10 CXCL11 CXCL8 CXCR3 HBEGF LCE2A LCE2C LCE2D LDLR NR4A1 NR4A2 NR4A3

Column: Table4.XLSX-Sheet1-Unnamed_1
Caption: Click here for additional data file
Genes (32): ADAT3 ADGRB1 AKAP5 APOE BAD CALHM6 CCDC107 CCL14 CPZ DDIT4 DDT DOHH GADD45G ISG15 LOC102724023 MCRIP2 MRPL12 MTHFS MYCN MZT2B NDP NME3 PLEKHF1 S1PR5 SELENOH SIX5 SNAI3 TMEM229B TNFRSF18 ZKSCAN4 ZNF205 ZNF540

Column: Table4.XLSX-Sheet1-Unnamed_3
Caption: Click here for additional data file
Genes (31): ADAT3 ADGRB1 AKAP5 APOE BAD CALHM6 CCDC107 CCL14 CPZ DDIT4 DDT DOHH GADD45G ISG15 MCRIP2 MRPL12 MTHFS MYCN MZT2B NDP NME3 PLEKHF1 S1PR5 SELENOH SIX5 SNAI3 TMEM229B TNFRSF18 ZKSCAN4 ZNF205 ZNF540

Column: Table4.XLSX-Sheet1-Unnamed_8
Caption: Click here for additional data file
Genes (42): ARC ARL5B ATF3 BTG2 CSRNP1 DUSP1 EGR1 EGR3 EPHA2 EREG ETS2 FOSB FOSL1 HBEGF ITPRIP KLF4 LOC102724428 LYPD3 MFSD2A NCOA7 NR4A1 NR4A2 NR4A3 PER2 PIGA PPP1R15A PTGS2 PWP2 RND1 RND3 SLC10A6 SLC16A10 SLC25A25 SOCS3 TIPARP TNFAIP3 TYRP1 UGT1A10 ULBP1 WEE1 ZC3H12A ZFP36

Column: Table4.XLSX-Sheet1-Unnamed_10
Caption: Click here for additional data file
Genes (41): ARC ARL5B ATF3 BTG2 CSRNP1 DUSP1 EGR1 EGR3 EPHA2 EREG ETS2 FOSB FOSL1 HBEGF ITPRIP KLF4 LYPD3 MFSD2A NCOA7 NR4A1 NR4A2 NR4A3 PER2 PIGA PPP1R15A PTGS2 PWP2 RND1 RND3 SLC10A6 SLC16A10 SLC25A25 SOCS3 TIPARP TNFAIP3 TYRP1 UGT1A10 ULBP1 WEE1 ZC3H12A ZFP36
